Source: Rummagene, which extracts columns of genes from supplementary tables. Genes are given as human symbols even where the study used another organism, and not in the table's order.

Genes (14): CLNS1A, FRMD4A, SLC20A1, ZHX2, AGO1, SH2B3, EIF4EBP1, GNAI2, LAPTM4A, RAVER1, MAP2K7, CCND3, VIM, MTCL2
Column: v1.xml-Table_1-Transcripts_down-regulated_by_miR-138_treatment_microarray_analysis_a

Paper: PMC3121246
